Paper: PMC3941116 (part 1 of 4)
Gene lists read by software from the paper's tables and supplementary files (Rummagene). Names were converted to human gene symbols, whatever the organism studied; row order is not kept.

Column: supp_gr.162537.113_TableS1A_13884_sites_identified_by_ICE-method_hg19.xls-TableS1A-genesymbol
Caption: Supplemental Material
Genes (671): AAK1 AARSD1 ABCB5 ABCB9 ABCC1 ABHD18 ABO ACBD4 ACSF3 ACSL6 ADAP2 ADGRE2 AFF1 AGO4 AHR AHRR AKAP9 AKR1A1 AKR1E2 ALG9 ANAPC16 ANAPC5 ANKDD1A ANKEF1 ANKHD1-EIF4EBP3 ANKRD40CL ANKRD44 ANXA2 ANXA4 AP3B2 AP4S1 APOBEC3G APOL1 APOL6 APPBP2 ARFGEF2 ARHGAP28 ARHGAP8 ARHGEF12 ARHGEF7 ARMC10 ARMC9 ARPC2 ARRDC1 ARSD AS3MT ASB16 ASCC1 ATG14 ATM ATP5MJ ATP6V0A1 ATXN2 AUH AVL9 BAZ2B BBS9 BCLAF3 BICRA BICRAL BNIP2 BPNT1 BTBD1 C15orf40 C20orf203 C21orf58 CACNB4 CALML4 CARF CASP2 CASP8AP2 CATIP CATSPER3 CATSPERG CBX5 CC2D1B CCDC125 CCDC127 CCDC24 CCL28 CCR5 CD46 CDC14B CDK10 CDK13 CENPN CENPV CEP85 CERS4 CFAP74 CFLAR CHKA CHRNB4 CHST11 CHST6 CKAP5 CLASP2 CLDN12 CLIP2 CLTA CLXN CNKSR3 CNOT6 COA4 COPE COQ4 CORO1C COX11 COX18 COX7A2L CRCP CROCC CSAD CSGALNACT1 CSNK1D CTDSPL2 CTSB CUL5 CUX1 CWF19L1 CYCS DAPK2 DCAKD DDHD2 DDX47 DENND6A DFFA DHDDS DHFR DHTKD1 DHX30 DIABLO DIP2B DLGAP3 DMAC2L DMTF1 DMXL2 DNAAF10 DNAH2 DNAH9 DNAJC2 DNAJC22 DNM1 DPH1 DPYSL5 DRAM1 DRC8 DTNB DUSP19 EFCAB14 EFHC1 EGR1 EIF3K EIF6 EML4 ENAH ENDOV EPG5 ERBIN ERCC4 ETFA EXOC1 EXOC6B EXOG EYA2 EZR F11R FAABTP FADS1 FAM120B FAM185A FANCD2 FBXO4 FBXO46 FBXO9 FBXW8 FCAR FHDC1 FKBP4 FLAD1 FN1 FOXRED2 FSAF1 G3BP1 GALNT10 GASK1A GATD1 GBF1 GDPD1 GFOD2 GGA1 GIGYF2 GINS1 GINS4 GJD3 GK5 GLRX3 GLT8D1 GLTP GNB1 GNE GNL3L GNPNAT1 GNPTG GPALPP1 GPC6 GPT2 GRK3 GTF2H2C_2 GTF2IRD1 GTF3C1 GUSB H6PD HAMP HAUS2 HAUS7 HAVCR2 HDAC5 HDAC9 HEATR3 HGSNAT HIGD1A HINT1 HIP1 HLA-DOA HM13 HOMEZ HOPX HPS4 HSPD1 ICE2 ICMT IDNK IFNAR2 IFT22 IKBKB IL10RB INIP INPP5B INSR INTS4 IRAK1BP1 IRAK4 ITGA3 JMJD1C KANK1 KATNBL1 KLF3 KLHL23 KLHL27 KLHL7 KNDC1 KPNA3 LCLAT1 LGMN LIMA1 LIMD1 LMLN LMNA LNX2 LONP2 LPP LRP11 LRR1 LRRC57 LRRFIP2 LSM14A LSM7 LUC7L LYRM7 MACF1 MAGED1 MAP6 MAPK1 MAPK9 MARK3 MATR3 MAVS MBNL2 MDM4 MED18 MED26 METTL2A METTL6 METTL8 MFN2 MFSD11 MFSD12 MICU1 MIGA2 MINDY1 MIS18BP1 MMD2 MORF4L2 MPST MRI1 MROH1 MRPL30 MRPL48 MRTFA MS4A14 MTCH1 MTCL2 MTF2 MVP MYL9 MYO5A MZF1 N4BP2L2 NAGLU NANS NAV1 NBL1 NBPF1 NBPF15 NBPF20 NBPF3 NCMAP NCOA1 NCOA6 NDE1 NDUFAB1 NDUFAF1 NDUFB1 NDUFC2 NDUFV3 NEMF NFAM1 NFATC2IP NFATC3 NFIC NICN1 NIPBL NIPSNAP2 NMNAT1 NMRAL1 NOM1 NPAS3 NPLOC4 NPM1 NR2C2 NR3C1 NUP43 NUP58 NUTF2 NXN NXPE3 OGA OPA3 OSBP2 OSBPL11 OSGEP OSGEPL1 P2RX5 PAAF1 PABPC1 PAICS PALS1 PAPOLA PARP9 PARVA PCCB PCDHA9 PCNX2 PDE4DIP PDS5A PEX14 PFAS PGPEP1 PHACTR4 PHAX PHF6 PIGX PLA2G4C PLD3 PLEKHA2 PLEKHA5 PMS2 PNPT1 POGZ POLG2 POLQ POLR1A POLR2F POLR2J2 POLR2J3 POLR3E PPARA PPIL2 PPIL3 PPIL4 PPP1R12B PPP2R5C PPP6R2 PPT2 PRKAR2A PRKCI PRKRIP1 PROM2 PRORP PRR11 PRR12 PSMA3 PSMA5 PSMB2 PSMB3 PSME3IP1 PSMG2 PSPC1 PSPH PTGIS PTPN2 PTPRA PTPRG PTPRJ PURB QPRT RAB11FIP1 RAB11FIP3 RAB11FIP4 RAB3GAP2 RAB40C RABEP2 RABEPK RABGEF1 RABIF RABL2A RAF1 RALGAPA1 RASA4 RBBP9 RBFA RBM27 RBM47 RBM5 RBM6 RBMS2 RBMS3 RC3H2 RCSD1 RDX RECQL5 REPS2 RFWD3 RGS20 RHOBTB3 RIC8B RIGI RIN3 RIPOR2 RNF10 RNF114 RNF125 RNF170 RNF213 RNF216 RNF24 RNF34 RNFT2 RPAIN RPL27A RPL30 RPL38 RPL7L1 RRM2 RRN3 RSU1 RUFY3 SACK1D SANBR SARNP SASH1 SBDS SBF2 SCAF11 SCD5 SCIMP SDE2 SEC22A SEC23B SERBP1 SERF2 SERINC2 SERPINF2 SFI1 SFT2D1 SFXN5 SGK3 SH3BP2 SHE SHLD2 SHPK SIGLEC11 SIK3 SIPA1L1 SLC19A2 SLC19A3 SLC20A2 SLC25A51 SLC25A53 SLC27A1 SLC28A2 SLC35D4 SLC35E1 SLC35E3 SLC37A3 SLC39A11 SMIM7 SMN2 SMYD4 SNED1 SNRPA1 SNRPD3 SNRPN SNTB2 SNX25 SNX29 SNX5 SOD2 SOX13 SPECC1 SPG11 SPG21 SPG7 SPNS1 SPTAN1 SPTLC1 ST6GALNAC5 STAT3 STEEP1 STK24 STK38L STK4 STUM STX5 STX8 STXBP4 SUMF2 SUPT6H SYT15 TACC2 TAF15 TAF6 TAOK1 TAOK3 TARDBP TBL1X TCEA3 TDRD1 TECR TENT4A TFR2 TGFBRAP1 THTPA TIPE1 TJP1 TLL1 TM7SF3 TMCO4 TMED5 TMEM131 TMEM165 TMEM170A TMEM192 TMEM38A TMEM53 TMEM63A TMEM91 TMOD3 TMT1A TNRC18 TOM1L1 TOMM40 TOR1AIP2 TOX4 TP53BP1 TPM4 TRIM27 TRIM73 TRIM74 TRMT2B TRMT9B TRPV3 TSLIG1 TSLIG3C TTC16 TTC19 TTF2 TWSG1 TXNDC15 TXNRD2 TYW3 UBA1 UBOX5 UGCG UNG UNK UPK3BL1 USHBP1 USP14 USP39 USP4 USPL1 UTY VHL VPS29 VPS35L VPS37B VPS41 VPS53 VSIG1 WAC WASF2 WDR31 WDR4 WDR86 WFDC8 WWOX XIAP XPR1 YIPF6 YLPM1 YTHDC1 YY1 ZBTB1 ZBTB24 ZBTB8B ZC3H14 ZC3HC1 ZCCHC7 ZDHHC16 ZFP30 ZFP64 ZMYM2 ZMYM6 ZNF154 ZNF169 ZNF177 ZNF233 ZNF264 ZNF266 ZNF277 ZNF3 ZNF320 ZNF329 ZNF417 ZNF431 ZNF439 ZNF440 ZNF454 ZNF468 ZNF500 ZNF519 ZNF527 ZNF549 ZNF552 ZNF568 ZNF573 ZNF577 ZNF587 ZNF589 ZNF605 ZNF644 ZNF684 ZNF69 ZNF83 ZNF839 ZNRF1 ZSCAN30 ZSCAN31 ZYG11B

Column: supp_gr.162537.113_TableS12_Potential_miRNA-MRE_pairs_in_3UTRs_affected_by_A-to-I_editing.xls-TableS12-Gene_Symbol
Caption: Supplemental Material
Genes (567): AAK1 AAMDC ABCC9 ABHD11 ACBD4 ACBD7 ACOX1 ACSL3 ACSL6 ADAM19 ADAP2 ADCY8 ADD1 ADGRE2 ADGRL1 AFMID AGAP9 AHR AJUBA ANAPC16 ANK1 ANKRD16 ANKRD36 ANKRD36B ANKRD40CL ANKRD46 ANKS4B AP4S1 AP5B1 APAF1 APOBEC3G APOL4 APOL6 APOOL ARGLU1 ARHGAP26 ARHGAP28 ARHGAP8 ARIH2 ARL16 ARL17B ARMC9 ARPC2 ARSD AS3MT ASB16 ATAD3B ATG14 ATM ATP6V0A1 ATP9B ATXN3 BDH1 BMERB1 BPNT1 BSDC1 C15orf40 C20orf203 C2orf68 CA5B CALCOCO2 CARF CASP9 CBX5 CC2D1B CCDC125 CCDC25 CCDC32 CCDC97 CCL28 CCR5 CDH22 CDK13 CENPN CEP70 CEP89 CFAP210 CFAP418 CFAP74 CFLAR CHCHD1 CHRNB4 CHST6 CLCC1 CLN8 COPS7A COX15 CPSF2 CPT1A CPT1C CRCP CRLF3 CRTC1 CTSB CTSS CWF19L1 CYCS CYP20A1 DAPK2 DCAF16 DCAF5 DCLRE1C DDHD2 DDTL DENND3 DENND6A DFFA DHFR DHFR2 DHTKD1 DMAC2L DMXL2 DNAAF10 DNAH2 DNAH9 DNAJC2 DNAJC22 DNAJC24 DOCK4 DOP1B DPH1 DPY19L4 DRC8 DSEL DUSP19 EEF2K EFHC1 EIF4G1 ENAH ENTPD4 ERCC4 EVI5 EXOC6B EXOG EXOSC2 EXOSC6 F11R FAABTP FADS1 FAM120AOS FAM120B FAM153A FAM20B FASTK FBXL18 FBXO9 FBXW8 FCAR FCF1 FHDC1 FKBP11 FLAD1 FLII FOXK1 FOXRED2 FTL GATD1 GBP4 GCFC2 GDPD1 GINS1 GJD3 GK5 GLDN GM2A GNB4 GNE GNL3L GNPNAT1 GOLGA3 GOLPH3L GPALPP1 GPLD1 GPR158 GPT2 GRK3 GRSF1 GSN GSR GTF2H2C_2 GTPBP10 H6PD HARS1 HAVCR2 HDAC5 HEATR3 HIGD1A HIGD2A HP1BP3 HPCAL4 HPS4 HSPD1 ICE2 ICMT IDNK IFNAR1 IFNAR2 IFT22 IFT25 IGF2BP3 IL17RA IL18BP INIP INPP5B IQCE IRAK4 JMJD1C KANK1 KIAA0930 KIAA1755 KIF20B KIF3A KIF3B KLHL27 KLHL7 KRABD2 L2HGDH LAMP2 LCLAT1 LIMA1 LIMD1 LONP2 LPP LRP11 LRRC57 LY75 LYRM2 LYRM7 LZTS2 MACF1 MAGT1 MAN1B1 MAP6 MAVS MCM4 MCPH1 MECR MED18 MEF2B MEF2D METTL16 METTL2A METTL2B METTL6 METTL8 MFSD11 MICOS10 MLEC MMACHC MORN2 MPHOSPH8 MPST MPV17L MREG MRI1 MROH8 MRPL28 MRPL30 MRPL52 MRPL57 MRPS16 MRTO4 MTF2 MTPAP MTR MXRA7 MZT2B N4BP2L1 NAAA NASP NAV1 NBPF1 NBPF12 NBPF15 NBPF3 NCKAP1 NCMAP NCOA6 NDUFC2 NDUFV3 NEMF NFAM1 NICN1 NIPBL NMNAT1 NMT2 NOM1 NOP14 NPLOC4 NSRP1 NTAN1 NUFIP2 NUP43 OPA3 ORAI2 OSBPL10 OSGEPL1 OTUD7B PABPC1 PAQR5 PARVA PCBD2 PCBP2 PCCB PCDHA9 PCNX2 PDCD7 PDGFA PECR PEX13 PEX26 PFAS PGAM5 PGPEP1 PHACTR4 PHAX PHC3 PHF6 PIGX PKNOX1 PLEKHA2 PLEKHA5 PNPT1 POLK POLQ POLR1B POLR1E POLR2J2 POLR2J3 POLR3E PPIA PPIL4 PPP1R12B PPP1R3E PRKCI PROM2 PRPF4 PRXL2A PSIP1 PSMB2 PSMC3 PTEN PTGIS PTPRG PURB PXMP4 RAB11FIP1 RAB11FIP4 RAB2B RAB36 RABEP2 RABEPK RABGEF1 RABIF RAD51D RAPGEF3 RASA4 RBBP9 RBFA RBFOX1 RBM25 RBM27 RBM5 RBSN RFC2 RHBDD3 RIGI RIMS3 RINL RIPPLY3 RNF125 RNF170 RNF213 RPL15 RPL27A RPL28 RPL35 RPL38 RPL7L1 RPS20 RRM2 RSL1D1 SANBR SCAF11 SCIMP SCN11A SDE2 SEC16A SEC22A SERBP1 SERF1B SGTB SH3BP2 SHC1 SHE SIGLEC11 SIRT2 SLC12A6 SLC19A3 SLC25A18 SLC25A32 SLC25A43 SLC25A51 SLC27A1 SLC28A2 SLC2A11 SLC30A4 SLC35D4 SLC35E1 SLC35E2B SLC35E3 SLC3A1 SLC5A11 SLC66A1 SLC68A1 SLC7A14 SMIM7 SMPD4 SMYD4 SNAP23 SNAPC1 SNAPC3 SNRNP35 SNTB2 SNX1 SNX12 SNX22 SOX13 SPECC1 SPRYD7 SPTAN1 SPTLC1 SRCAP SRD5A3 SRFBP1 SSR3 STEEP1 STK35 STK4 STRIP2 STUM STX17 STXBP4 SYAP1 SYNJ2BP SYP SYT11 TAF1D TAF8 TANGO2 TAOK1 TAPBP TBC1D8B TBX1 TCEA3 TCFL5 TDRD1 TEAD1 TENT4A TFR2 TIMM13 TIMM29 TIMM50 TIPE1 TMED4 TMEM131 TMEM170A TMEM192 TMEM237 TMEM268 TMEM38A TMEM53 TMEM97 TMPO TMT1A TNKS TNPO2 TOMM40 TOR1AIP2 TPM3 TRIM22 TRIM27 TRIM65 TRMT2B TRMT9B TSPAN14 TSPAN31 TTC21B TTLL3 TUBGCP5 TXNDC15 UBA1 UBOX5 UBXN2A UBXN7 UPK3BL1 USHBP1 USPL1 UVRAG UVSSA VARS1 VEZF1 VHL VPS35L VPS41 VPS53 VTI1A WBP1L WFDC8 WIPF1 WSB1 WTAP XIAP XPNPEP3 YARS2 ZBED8L ZBTB24 ZBTB3 ZBTB46 ZBTB8B ZFP14 ZFP30 ZGLP1 ZMYM5 ZNF169 ZNF264 ZNF277 ZNF320 ZNF329 ZNF417 ZNF43 ZNF431 ZNF439 ZNF440 ZNF454 ZNF468 ZNF500 ZNF527 ZNF528 ZNF544 ZNF549 ZNF552 ZNF554 ZNF557 ZNF577 ZNF587 ZNF589 ZNF621 ZNF626 ZNF639 ZNF655 ZNF674 ZNF69 ZNF696 ZNF7 ZNF708 ZNF714 ZNF771 ZNF776 ZNF785 ZNF793 ZNF808 ZNF83 ZNF875 ZSCAN31 ZYG11B ZZEF1

Column: supp_gr.162537.113_TableS2_List_of_UCSC_genes_with_RPKM_values_in_CE-_condition.xls-60001-66804-gene_symbol
Caption: Supplemental Material
Genes (1697): A1BG A4GALT AAR2 ABCF1 ABCG1 ABHD12 ABHD16A ABHD16B ACO2 ACOT8 ACP4 ACR ACSS1 ACSS2 ACTL10 ACTR5 ADA ADA2 ADAM33 ADAMTS1 ADAMTS5 ADAMTSL2 ADARB1 ADIG ADISSP ADM2 ADNP ADORA2A ADRA1D ADRM1 ADSL AGER AGPAT1 AGPAT3 AHCY AIF1 AIFM3 AIRE AKT1S1 ALDH16A1 ALG12 ALYREF ANAPC11 ANGPT4 ANKEF1 ANKRD54 AP1B1 AP2A1 AP5S1 APCDD1L APMAP APOA1 APOA4 APOBEC3A APOBEC3B APOBEC3C APOBEC3D APOBEC3F APOBEC3G APOBEC3H APOC3 APOL1 APOL2 APOL3 APOL4 APOL5 APOL6 APOM APP ARFGAP3 ARFGEF2 ARFRP1 ARHGAP8 ARHGDIA ARID1B ARSA ARVCF ASCC2 ASPHD2 ASXL1 ATAD3B ATAT1 ATF4 ATF5 ATF6B ATG4B ATP5F1E ATP5MGL ATP5PF ATP5PO ATP6V1E1 ATP6V1G2 ATP9A ATRN ATRX ATXN10 AURKA AURKAIP1 AURKC B3GALT4 B3GALT5 B4GALT5 BACE2 BAG6 BAGE BAGE5 BAIAP2L2 BANF2 BAX BCAS1 BCAS4 BCL2L1 BCL2L12 BCL2L13 BCR BDP1 BFSP1 BHLHE23 BID BIK BIRC7 BLCAP BMP2 BMP7 BPI BPIFA1 BPIFA2 BPIFA3 BPIFB1 BPIFB2 BPIFB3 BPIFB4 BPIFB6 BPIFC BRD1 BRD2 BRIP1 BRSK1 BRWD1 BTBD3 BTG3 BTNL2 BTNL8 C16orf54 C19orf18 C19orf73 C1QTNF6 C2 C20orf141 C20orf144 C20orf173 C20orf203 C20orf204 C20orf96 C21orf58 C21orf91 C22orf15 C22orf23 C22orf31 C22orf39 C2CD2 C3 C4A C6orf136 C6orf15 C6orf47 CABIN1 CABLES2 CABP7 CACNA1I CACNG2 CACNG6 CACNG7 CACNG8 CARD10 CARTPT CASS4 CBFA2T2 CBLN4 CBR1 CBR3 CBS CBX6 CBX7 CBY1 CCDC106 CCDC116 CCDC117 CCDC125 CCDC134 CCHCR1 CCL3L1 CCL3L3 CCL4L1 CCL4L2 CCM2L CCN5 CCNL2 CCR2 CCR5 CCRL2 CCT8 CCT8L2 CD33 CD37 CD40 CD93 CDC25B CDC42EP1 CDC42EP5 CDC45 CDH22 CDH26 CDH4 CDK5RAP1 CDK7 CDPF1 CDS2 CDSN CEACAM18 CEBPB CECR2 CELSR1 CENPB CENPH CENPM CEP250 CERK CFAP298 CFAP410 CFAP61 CFB CGB1 CGB2 CGB5 CGB7 CGB8 CHADL CHAF1B CHCHD10 CHD6 CHEK2 CHGB CHKB CHMP2A CHMP4B CHODL CHRNA4 CIMIP1 CIMIP4 CLDN14 CLDN17 CLDN5 CLDN8 CLDND2 CLEC11A CLIC1 CLIC6 CLTCL1 CNBD2 CNOT3 COL11A2 COL18A1 COL20A1 COL6A1 COL6A2 COL9A3 COMMD7 COMT COX4I2 COX6B2 CPNE1 CPT1B CPT1C CPXM1 CRELD2 CRKL CRLF2 CRLS1 CRNKL1 CRYAA CRYBA4 CRYBB1 CRYBB2 CRYBB3 CRYZL1 CSDC2 CSE1L CSF2RB CSNK1E CSNK2A2 CSNK2B CST1 CST11 CST2 CST3 CST4 CST5 CST7 CST8 CST9 CST9L CSTB CSTF1 CSTL1 CTCFL CTNNBL1 CTSA CTSZ CTU1 CXADR CYB5R3 CYP21A2 CYP24A1 CYP2D6 CYSRT1 CYTH4 CYYR1 D2HGDH DAXX DBNDD2 DDAH2 DDR1 DDRGK1 DDT DDTL DDX17 DDX27 DDX39B DEFB115 DEFB116 DEFB118 DEFB119 DEFB121 DEFB123 DEFB124 DEFB125 DEFB126 DEFB127 DEFB128 DEFB129 DEFB132 DENND6B DEPDC5 DERL3 DESI1 DGAT1 DGCR2 DGCR6 DGCR6L DGCR8 DHX16 DHX35 DIDO1 DIP2A DKKL1 DLGAP4 DNAAF3 DNAAF9 DNAJB7 DNAJC28 DNAJC5 DNAL4 DNMT3B DNMT3L DNTTIP1 DOC2B DOK5 DONSON DOP1B DPM1 DPRX DSCAM DSN1 DSTN DTD1 DTYMK DUSP15 DUSP18 DUXA DVL1 DXO DYNLRB1 DYRK1A DZANK1 E2F1 EBF4 EDEM2 EDN3 EEF1A2 EFCAB6 EGFL8 EHMT2 EIF2S2 EIF3D EIF3L EIF4ENIF1 EIF6 ELFN2 ELMO2 EMC10 EMID1 ENTHD1 ENTPD6 EP300 EPB41L1 EPCIP EPN1 EPPIN EPS8L1 ERG ERGIC3 ERVH48-1 ERVV-1 ESF1 ESS2 ETFB ETS2 EVA1C EWSR1 EXO5 EYA2 F10 FAM110A FAM209A FAM209B FAM217B FAM3B FASTKD5 FBLN1 FBXO7 FCAR FCGRT FERMT1 FITM2 FIZ1 FKBP1A FKBPL FLOT1 FLRT3 FLT3LG FNDC11 FOXA2 FOXRED2 FOXS1 FPR1 FPR2 FPR3 FTCD FTL FUZ GAB4 GABBR1 GABPA GAL3ST1 GALP GALR3 GARIN5A GARIN5B GART GAS2L1 GATA5 GATD3 GCAT GCGR GCNT7 GDAP1L1 GDF5 GET1 GFRA4 GGA1 GGT1 GGT5 GGT7 GGTLC1 GGTLC2 GHRH GID8 GINS1 GMEB2 GNAS GNAZ GNB1L GNL1 GNRH2 GOLGA6L6 GOLGA8G GP1BB GP6 GPANK1 GPR32 GPSM3 GRAMD4 GRAP2 GRIK1 GRK3 GSC2 GSTT1 GSTT2 GSTT2B GSTT4 GTF2H2 GTF2H2C_2 GTF2H4 GTPBP1 GTPBP6 GTSE1 GTSF1L GUCD1 GYS1 GZF1 H1-0 H2BC12L HAO1 HAS1 HCK HDAC10 HDHD5 HELZ2 HEMK2 HFE HGD HIC2 HID1 HIRA HLA-A HLA-B HLA-C HLA-DMA HLA-DMB HLA-DOA HLA-DOB HLA-DPA1 HLA-DPB1 HLA-DQA1 HLA-DQA2 HLA-DQB1 HLA-DQB2 HLA-DRA HLA-DRB1 HLA-DRB3 HLA-DRB4 HLA-E HLA-F HLA-G HLCS HM13 HMGN1 HMGXB4 HMOX1 HMX1 HNF4A HORMAD2 HPS4 HRC HRH3 HSCB HSD17B8 HSF1 HSF2BP HSPA12B HSPA13 HSPA1A HSPA1B HSPA1L HSPBP1 HUNK ICOSLG ID1 IDH3B IER3 IFNAR1 IFNAR2 IFNGR2 IFT27 IFT52 IGLL1 IGLON5 IGSF5 IL10RB IL11 IL17RA IL17REL IL2RB IL4I1 ING5 INPP5J INSM1 IRF3 ISM1 ISOC2 ISX ITCH ITGB2 ITPA ITSN1 IZUMO2 JAG1 JAM2 JOSD1 JOSD2 JPH2 KASH5 KCNA7 KCNB1 KCNC3 KCNE1 KCNE2 KCNG1 KCNJ15 KCNJ4 KCNJ6 KCNK15 KCNQ2 KCNS1 KCTD17 KDELR3 KGD4 KIAA0930 KIAA1671 KIAA1755 KIF16B KIF22 KIF3B KIFC1 KIR2DL1 KIR2DL2 KIR2DL3 KIR2DL4 KIR2DL5A KIR2DL5B KIR2DS1 KIR2DS2 KIR2DS3 KIR2DS4 KIR2DS5 KIR3DL1 KIR3DL2 KIR3DL3 KIR3DS1 KIZ KLHDC7B KLHL22 KLK1 KLK10 KLK11 KLK12 KLK13 KLK14 KLK15 KLK2 KLK4 KLK5 KLK6 KLK7 KLK8 KLK9 KLKB1 KMT2B KMT5C KPNA2 KREMEN1 KRT39 KRT40 KRTAP1-1 KRTAP1-3 KRTAP1-5 KRTAP10-1 KRTAP10-10 KRTAP10-11 KRTAP10-12 KRTAP10-2 KRTAP10-3 KRTAP10-4 KRTAP10-5 KRTAP10-6 KRTAP10-7 KRTAP10-8 KRTAP10-9 KRTAP11-1 KRTAP12-1 KRTAP12-2 KRTAP12-3 KRTAP12-4 KRTAP13-1 KRTAP13-2 KRTAP13-3 KRTAP13-4 KRTAP15-1 KRTAP19-1 KRTAP19-2 KRTAP19-3 KRTAP19-4 KRTAP19-5 KRTAP19-6 KRTAP19-7 KRTAP19-8 KRTAP2-1 KRTAP2-4 KRTAP20-1 KRTAP20-2 KRTAP20-3 KRTAP21-1 KRTAP21-2 KRTAP22-1 KRTAP23-1 KRTAP24-1 KRTAP25-1 KRTAP26-1 KRTAP27-1 KRTAP3-1 KRTAP3-2 KRTAP3-3 KRTAP4-11 KRTAP4-12 KRTAP4-7 KRTAP6-1 KRTAP6-2 KRTAP6-3 KRTAP8-1 L3MBTL1 L3MBTL2 LAIR1 LAIR2 LAMA5 LAMP5 LARGE1 LBP LCA5L LENG1 LENG8 LENG9 LGALS1 LGALS3 LHB LHFPL7 LIF LILRA1 LILRA2 LILRA3 LILRA4 LILRA5 LILRA6 LILRB1 LILRB2 LILRB3 LILRB4 LILRB5 LIM2 LIME1 LIMK2 LIN7B LIPI LMF2 LOC102724197 LPIN3 LRRC3 LRRC4B LRRC75B LRRN4 LSM14B LSM2 LSS LST1 LTA LTB LTF LTN1 LY6G5B LY6G5C LY6G6C LY6G6D LY6G6F LZTR1 MACROD2 MAFB MAFF MAFG MAGT1 MANBAL MAP1LC3A MAP3K7CL MAPK1 MAPK11 MAPK12 MAPK8IP2 MAPRE1 MARVELD2 MAS1L MATN4 MAVS MB MBOAT7 MC3R MCAT MCCC2 MCCD1 MCHR1 MCM3AP MCM5 MCM8 MDC1 MED15 MED25 MED9 MEI1 MFNG MGME1 MICA MICAL3 MICALL1 MICB MIEF1 MIMS2 MIOX MIS18A MKKS MLC1 MMP11 MMP24 MMP9 MMRN2 MN1 MOCS3 MOG MOGAT3 MOK MORC2 MORC3 MOV10L1 MPIG6B MPPED1 MPST MRAP MRGBP MROH8 MRPL20 MRPL39 MRPL40 MRPS18B MRPS26 MRPS6 MRTFA MSH5 MST1 MTCL2 MTFP1 MTG2 MTMR3 MUC21 MUCL3 MX1 MX2 MYADM MYBL2 MYBPC2 MYH14 MYH7B MYH9 MYL9 MYLK2 MYO18B MZF1 NAA50 NAGA NAIP NANP NAPSA NAT14 NBR1 NCAM2 NCAPH2 NCF4 NCOA3 NCOA5 NCOA6 NCR1 NCR3 NDRG1 NDRG3 NDUFA3 NDUFA6 NDUFAF5 NDUFB4 NDUFV3 NECAB3 NEFH NELFCD NELFE NEU1 NEURL2 NF2 NFAM1 NFATC2 NFKBIL1 NFS1 NINL NIPSNAP1 NKAIN4 NKG7 NKX2-2 NKX2-4 NLRP11 NLRP12 NLRP13 NLRP2 NLRP3 NLRP4 NLRP5 NLRP7 NLRP8 NLRP9 NNAT NOL12 NOL4L NOP56 NOSIP NOTCH4 NPB NPBWR2 NPEPL1 NPTXR NR1H2 NRIP1 NRM NRSN2 NSFL1C NTF4 NTSR1 NUP50 NUP62 NXT1 OCLN OGFR OLIG1 OLIG2 OPRL1 OR10C1 OR11A1 OR11H1 OR12D2 OR12D3 OR14J1 OR2B3 OR2H1 OR2H2 OR2J2 OR2J3 OR2W1 OR5V1 OSBP2 OSBPL2 OSCAR OSER1 OSM OTOR OVOL2 OXT P2RX6 P4HB PABPC1L PACSIN2 PAK5 PANK2 PANX2 PARD3 PARD6B PARVB PARVG PATZ1 PAX1 PAXBP1 PCBP3 PCED1A PCIF1 PCK1 PCMTD2 PCNA PCNT PCP4 PCSK2 PCYT2 PDE9A PDGFB PDRG1 PDXK PDXP PDYN PEDS1 PEDS1-UBE2V1 PEG3 PES1 PEX26 PFDN4 PFDN6 PFKL PGAM4 PHACTR3 PHETA2 PHF20 PHF21B PHF5A PI3 PI4KA PICK1 PIGP PIGT PIGU PIH1D1 PIK3IP1 PIM3 PITPNB PIWIL3 PKDREJ PKIG PKMYT1 PKNOX1 PLA2G3 PLA2G6 PLAGL2 PLCB1 PLCB4 PLCG1 PLTP PLXNB2 PMEPA1 PMM1 PNKP PNPLA3 PNPLA5 PNRC2 POFUT1 POFUT2 POLD1 POLDIP3 POLR1H POLR2F POLR3F POLR3H POTED POTEG POTEH POU5F1 PPARA PPDPF PPFIA3 PPIL2 PPM1F PPP1R10 PPP1R11 PPP1R12C PPP1R16B PPP1R18 PPP1R27 PPP1R3D PPP2R1A PPP6R1 PPP6R2 PPT2 PRAME PRDM15 PRELID3B PREX1 PRKCG PRMT1 PRMT2 PRND PRNP PROCR PRODH PROKR2 PRPF31 PRPF6 PRR12 PRR14L PRR3 PRR5 PRRC2A PRRG2 PRRT1 PSMA7 PSMB8 PSMB9 PSMF1 PSMG1 PSORS1C1 PSORS1C2 PTGIS PTK6 PTOV1 PTPN1 PTPN18 PTPRA PTPRH PTPRT PTTG1IP PWP2 PXMP4 PYGB R3HDML RAB22A RAB36 RAB5IF RABL2B RAC2 RAD17 RAE1 RALGAPA2 RALGAPB RALY RANBP1 RANGAP1 RASD2 RASL10A RASSF2 RBBP8NL RBBP9 RBCK1 RBFOX2 RBL1 RBM11 RBM12 RBM38 RBM39 RBPJL RBX1 RCAN1 RCN3 RDH13 REM1 RFPL1 RFPL2 RFPL3 RGL2 RGL4 RGS19 RHBDD3 RIBC2 RIMBP3 RIMBP3B RIMBP3C RIMS4 RIN2 RING1 RIPK4 RIPOR3 RIPPLY3 RNF114 RNF185 RNF208 RNF215 RNF24 RNF39 RNF5 ROMO1 RPL13A RPL28 RPL3 RPN2 RPP21 RPRD1B RPS11 RPS18 RPS19BP1 RPS21 RPS5 RPS9 RRAS RRBP1 RRP1B RRP7A RSPH1 RSPH14 RSPO4 RTCB RTEL1 RTF2 RTL10 RTL6 RTN4R RUNX1 RUVBL2 RWDD2B RXRB S100A9 S100B SACK1C SACK1D SACK1F SALL4 SAMD10 SAMHD1 SAMM50 SAMSN1 SAPCD1 SBF1 SCAF1 SCAF4 SCAND1 SCAND3 SCARF2 SCO2 SCP2D1 SCRT1 SCRT2 SCUBE1 SDC4 SDCBP2 SDF2L1 SEC14L2 SEC14L3 SEC14L4 SEC23B SEL1L2 SEMG1 SEMG2 SEPTIN3 SEPTIN5 SERF1A SERF1B SERHL2 SERINC3 SERPIND1 SETD4 SEZ6L SF3A1 SFI1 SFTA2 SGK3 SGSM1 SGSM3 SH3BGR SH3BP1 SHANK1 SHANK3 SHISAL1 SHLD1 SIGLEC1 SIGLEC10 SIGLEC11 SIGLEC12 SIGLEC14 SIGLEC16 SIGLEC5 SIGLEC6 SIGLEC7 SIGLEC8 SIGLEC9 SIGLECL1 SIK1 SIM2 SIRAL2 SIRPA SIRPB1 SIRPD SIRPG SIRT7 SKIC2 SLA2 SLC12A5 SLC13A3 SLC16A8 SLC17A7 SLC17A9 SLC19A1 SLC23A1 SLC23A2 SLC24A3 SLC25A1 SLC25A17 SLC25A18 SLC27A5 SLC2A10 SLC2A11 SLC2A4RG SLC32A1 SLC35E4 SLC35H1 SLC37A1 SLC39A7 SLC44A4 SLC4A11 SLC52A3 SLC5A1 SLC5A3 SLC5A4 SLC6A16 SLC7A4 SLC9A8 SLCO4A1 SLPI SLX4IP SLX9 SMARCB1 SMC1B SMDT1 SMIM11 SMIM17 SMN1 SMN2 SMOX SMTN SNAI1 SNAP25 SNAP29 SNPH SNRNP70 SNRPB SNRPB2 SNRPD3 SNTA1 SNU13 SNX21 SNX5 SOD1 SON SOX10 SOX12 SOX18 SPAG4 SPATA2 SPATA25 SPATC1L SPECC1L SPEF1 SPIB SPINT3 SPINT4 SPO11 SPTLC3 SRC SREBF2 SRMS SRRD SRSF10 SRSF6 SRXN1 SS18L1 SSTR3 SSTR4 ST13 STAU1 STK35 STK4 STMN3 STX16 SULF2 SULT4A1 SUMO3 SUN2 SUN5 SUSD2 SYCP2 SYN3 SYNDIG1 SYNGR1 SYNJ1 SYS1 SYT3 SYT5 TAB1 TAF4 TAF9 TAF9B TAFA5 TANGO2 TAP1 TAPBP TAS1R3 TASP1 TBC1D10A TBC1D17 TBC1D20 TBC1D22A TBC1D3 TBC1D3B TBC1D3C TBC1D3G TBC1D3H TBX1 TCEA2 TCF15 TCF19 TCF20 TCFL5 TCN2 TCP10L TEAD2 TEF TFAP2C TFF1 TFF2 TFF3 TFIP11 TFPT TGIF2 TGM2 TGM3 TGM6 THAP4 THAP7 THBD THOC5 TIAM1 TIMP3 TLDC2 TM9SF4 TMC2 TMC4 TMEM106A TMEM121B TMEM167B TMEM184B TMEM190 TMEM230 TMEM242 TMEM50B TMEM74B TMEM86B TMPRSS15 TMPRSS2 TMPRSS4 TMPRSS6 TMX4 TNF TNFRSF13C TNFRSF6B TNNC2 TNNI3 TNNT1 TNRC6B TNXB TOB2 TOM1 TOMM22 TOMM34 TOP1 TOP3B TOX2 TP53INP2 TP53RK TP53TG5 TPD52L2 TPST2 TPTE TPX2 TRABD TRAPPC10 TRAPPC2 TRIB3 TRIM10 TRIM15 TRIM26 TRIM27 TRIM28 TRIM31 TRIM39 TRIM40 TRIOBP TRMT2A TRMT6 TRMU TRPC4AP TRPM2 TRPM4 TSBP1 TSEN34 TSHZ2 TSKS TSPEAR TSPO TSSK2 TST TTC28 TTC3 TTC38 TTI1 TTLL1 TTLL12 TTLL8 TTLL9 TTPAL TTYH1 TUBA8 TUBB1 TUBB2A TUBB4B TUBGCP6 TUG1 TXN2 TXNRD2 TYMP U2AF1 U2AF2 UBASH3A UBD UBE2C UBE2G2 UBE2L3 UBE2M UBE2S UBE2V1 UBOX5 UCKL1 UFD1 UMODL1 UPB1 UPK3A UQCC1 UQCR10 URB1 USP18 USP21 USP25 USP29 VAPB VARS1 VARS2 VN1R1 VN1R2 VN1R4 VPREB1 VPREB3 VPS16 VPS26C VPS52 VRK3 VSTM1 VSTM2L VSX1 VWA7 WBP2NL WDR4 WDR46 WFDC10A WFDC10B WFDC11 WFDC12 WFDC13 WFDC2 WFDC3 WFDC5 WFDC6 WFDC8 WFDC9 WHR1 WNT7B XKR3 XKR7 XPNPEP3 XRCC6 XRN2 YBEY YDJC YPEL1 YTHDF1 YWHAB YWHAH ZBED4 ZBP1 ZBTB12 ZBTB21 ZBTB22 ZBTB45 ZBTB46 ZC3H7B ZCCHC3 ZDHHC14 ZDHHC8 ZFP28 ZFP57 ZFP62 ZFP64 ZG16 ZGPAT ZHX3 ZIK1 ZIM2 ZIM3 ZMAT5 ZMYND8 ZNF132 ZNF133 ZNF134 ZNF135 ZNF154 ZNF160 ZNF17 ZNF175 ZNF211 ZNF217 ZNF256 ZNF264 ZNF274 ZNF28 ZNF280A ZNF280B ZNF304 ZNF311 ZNF320 ZNF324 ZNF324B ZNF329 ZNF331 ZNF334 ZNF335 ZNF337 ZNF341 ZNF343 ZNF347 ZNF350 ZNF415 ZNF416 ZNF417 ZNF418 ZNF419 ZNF432 ZNF444 ZNF446 ZNF460 ZNF468 ZNF470 ZNF471 ZNF473 ZNF480 ZNF497 ZNF512B ZNF524 ZNF525 ZNF528 ZNF530 ZNF534 ZNF543 ZNF544 ZNF547 ZNF548 ZNF549 ZNF550 ZNF551 ZNF552 ZNF577 ZNF578 ZNF579 ZNF580 ZNF581 ZNF582 ZNF583 ZNF584 ZNF586 ZNF587 ZNF600 ZNF606 ZNF610 ZNF611 ZNF613 ZNF614 ZNF615 ZNF616 ZNF628 ZNF649 ZNF665 ZNF667 ZNF671 ZNF677 ZNF70 ZNF701 ZNF71 ZNF74 ZNF749 ZNF761 ZNF765 ZNF766 ZNF772 ZNF773 ZNF776 ZNF784 ZNF787 ZNF8 ZNF808 ZNF813 ZNF816 ZNF83 ZNF831 ZNF835 ZNF836 ZNF837 ZNF841 ZNFX1 ZNRF3 ZSCAN1 ZSCAN18 ZSCAN22 ZSCAN4 ZSCAN5A ZSCAN5B ZSWIM1 ZSWIM3
